Paper: PMC8818961
Gene lists read by software from the paper's tables and supplementary files (Rummagene). Names were converted to human gene symbols, whatever the organism studied; row order is not kept.

Column: Table8.XLSX-Expression-Unnamed_0
Caption: Click here for additional data file
Genes (8): CD274, CTLA4, HAVCR2, LAG3, PDCD1, PDCD1LG2, SIGLEC15, TIGIT
